Source: Rummagene, which extracts columns of genes from supplementary tables. Genes are given as human symbols even where the study used another organism, and not in the table's order.

Genes (8): CCR5, CXCL3, CXCR3, IL6, CXCL1, CCR8, GAPDH, CCR1
Column: 41598_2025_Article_11971.nxml-Table_2-Gene

Paper: PMC12381131
